Paper: PMC8770548
Source: Rummagene, which extracts columns of genes from supplementary tables. Genes are given as human symbols even where the study used another organism, and not in the table's order.

Column: fgene-12-793628.nxml--Gene_symbol
Caption: test; p < 0.05 and the top20 genes with significantly difference were displayed in **Table1**  Top20 Somatic Variants between High- and Low-ICI Score groupTTNPLECCNTLNPIK3CAANKRD11HDAC4KMT2DANK3ASPMHERC2JARID2NPAP1SIPA1L1SLITRK5FBN1SSPOHIVEP1OBSCNKMT2AATP10 A
Genes (18): ANK3 ANKRD11 ASPM CNTLN FBN1 HDAC4 HERC2 HIVEP1 JARID2 KMT2A KMT2D NPAP1 OBSCN PIK3CA PLEC SIPA1L1 SLITRK5 TTN
